Paper: PMC11109372
Gene lists read by software from the paper's tables and supplementary files (Rummagene). Names were converted to human gene symbols, whatever the organism studied; row order is not kept.

Column: Table_1.xls-uniCox-Unnamed_0
Genes (32): AKT1, ANKRD13C, BCL2, BMF, BRMS1, CAV1, CEACAM5, CEACAM6, CHEK2, CRYBA1, DAPK2, E2F1, IKBKG, ITGA5, ITGB1, MAP3K7, MCL1, MTOR, MYBBP1A, NOTCH1, NTRK2, PDK4, PIK3CA, PTK2, PTRH2, SNAI2, SRC, STK11, TFDP1, TLE1, TSC2, ZNF304

Column: Table_2.xls-Table-S1-Table_S2_The_list_of_18_prognostic_ARGs
Genes (18): BCL2, BMF, CAV1, CEACAM5, DAPK2, IKBKG, ITGA5, ITGB1, MAP3K7, MCL1, MTOR, PDK4, PIK3CA, PTK2, PTRH2, SNAI2, STK11, TFDP1

Column: Table_4.xls-uniCox的副本-Unnamed_0
Genes (489): ABI2, ABL2, ADAMTS18, ADAMTS6, ADAMTS9, ADAT3, AHR, AIDA, AKAP13, AKT3, ALDH1L2, ALKBH7, ALPL, AMOTL1, ANGPT2, ANKRD39, ANP32E, ANXA1, AP1M2, AP1S2, APC, APLP2, ARHGAP29, ARHGEF17, ARID4A, ARID4B, ARIH1, ARL10, ARL13B, ARMCX2, ARPP19, ASAP1, ASH1L, ATP10A, ATP2B4, ATP8A2, BACE1, BACH2, BBX, BCL2L14, BCL6, BEND6, BICD2, BLZF1, BMPR2, BTBD10, C14orf132, C6orf89, CACNA2D1, CALU, CAMSAP2, CAP1, CAPN15, CBL, CBLC, CCDC102B, CCDC8, CCDC82, CCL11, CCL21, CCL22, CCNG2, CD320, CD34, CD36, CD3G, CD93, CDC37L1, CDC42BPA, CDC42EP5, CDK17, CENPM, CENPV, CEP19, CEP350, CERCAM, CHL1, CHST11, CHSY1, CHSY3, CLASP1, CLDN11, CLEC1A, CLIC4, CLK1, CLPP, CMPK2, CNEP1R1, CNPY2, CNPY4, COL23A1, COL4A1, COL4A2, COL5A1, COL5A2, COL5A3, COLEC12, COMTD1, COPS2, CORO2B, COX4I1, COX6A1, COX6B1, CPEB4, CR1, CREB1, CREBRF, CRISPLD2, CRYM, CSGALNACT2, CTLA4, CXCL13, CXCL9, CYC1, CYP1B1, DAAM2, DCBLD2, DENND5A, DNAJB4, DNAJC13, DNM3, DOCK4, DSTYK, DTWD1, DUS3L, DYNC1LI2, DYNC2H1, DYSF, DZIP1, EBF2, ECI1, ECSIT, EFHC1, EFNB3, EFS, EGFLAM, EGR1, EGR3, EHBP1, EHD2, EID1, ELF2, ELK3, ELL3, ENDOG, ENG, EPS15, ERC1, ETFB, ETV1, EXOC5, F12, FAM114A2, FAM124B, FAM168A, FAM3C, FAM53C, FBL, FBXO30, FEM1B, FGF1, FGFR1, FKBP10, FKBP15, FLT1, FNDC3B, FRMD6, FYTTD1, FZD4, GADD45B, GALK1, GEMIN7, GJA1, GJC1, GLIS3, GNB1, GNG2, GUCY1A2, HACL2, HECA, HEG1, HGSNAT, HHEX, HIPK3, HIVEP2, HOOK3, HSPG2, ICOS, IDS, IGIP, IGSF21, IL1R1, INPP4B, IQGAP1, ITGB1, ITGB5, JAM3, JMJD1C, KANK4, KCNJ15, KDF1, KDR, KIDINS220, KIF1B, KIF3C, KLF8, KLHL20, KLHL28, KLHL4, KTN1, LAMA4, LAMC1, LAMC2, LATS2, LCA5, LEF1, LEPR, LIX1L, LMNTD2, LMO2, LOXL4, LRCH3, LRRFIP1, LSM7, LTBP1, MACF1, MAML2, MAN1A1, MAP1B, MAP2K1, MAP3K7, MAP4K4, MAP4K5, MAPKBP1, MARCKS, MB21D2, MCAM, MCC, MECP2, MEF2A, MESP1, MEX3B, MFAP1, MICU3, MLLT11, MMAB, MMP16, MMP19, MORF4L1, MPDZ, MPRIP, MRPL12, MRPL2, MRPL23, MRPL4, MRPL41, MRPS26, MRPS34, MSN, MTFP1, MTR, MYCBP2, MYO9A, NALF1, NAV1, NAV3, NBPF20, NDUFA13, NDUFA2, NDUFA9, NDUFB10, NDUFB7, NDUFS7, NEMF, NES, NID1, NIN, NLGN4Y, NOP2, NOTCH2, NOTCH4, NPR2, NPR3, NR1D2, NR2F2, NRK, NRP1, NRP2, OPCML, OSBPL8, PABPC4L, PANX1, PCBD1, PCDH12, PCDHB5, PCMTD1, PDE4DIP, PDGFB, PDGFD, PEA15, PEAK1, PELI1, PFKFB3, PGP, PHB2, PHF13, PICALM, PIK3CA, PIKFYVE, PIM1, PIP5K1B, PJA2, PLEKHG2, PLK2, PNISR, PNMA1, PNRC1, POLR2I, PPP1R18, PREX2, PRICKLE1, PRICKLE2, PRKAR1A, PRMT7, PRNP, PTEN, PTPMT1, PTPN12, PTPN14, PTRHD1, PTTG1IP, PURA, PXDN, QKI, RAB13, RAB18, RAB23, RABGAP1, RAF1, RASA3, RBMS3, RBP7, RBPJ, RDX, RELN, REV3L, RFTN2, RGCC, RGS17, RHOJ, RHOQ, RNF11, RNF146, ROBO4, ROCK1, RPLP0, RPLP2, RPS27, RPS28, RPUSD3, RSF1, RSRC2, RTF1, RUFY3, RUNX2, RUVBL2, S100A12, S100A3, S1PR3, SALL2, SARS2, SAV1, SCARA3, SCRN1, SDCCAG8, SEC11A, SEC23A, SEC31A, SECISBP2L, SEMA4C, SENP7, SERINC1, SERPINE1, SERPINH1, SETX, SF3B5, SHC1, SKI, SLC25A10, SLC2A3, SLC38A2, SLC39A13, SLMAP, SMARCA2, SMPD2, SNED1, SNRNP25, SNRPF, SNX18, SNX3, SOCS5, SON, SPOCD1, SPR, SRGAP2C, SRP14, ST6GAL2, STARD10, STON1, STX2, SWAP70, SYNPO, TANC2, TARBP2, TCEAL4, TEAD1, TENM4, TERF2IP, TGFB2, TGFBR2, THOP1, TIMM13, TJP1, TM2D3, TM4SF1, TMEM102, TMEM106A, TMEM238, TMEM54, TMOD3, TNFRSF4, TOR2A, TPM4, TRAF4, TRAM1, TRAP1, TRAPPC6B, TRIM23, TRIP11, TRPC1, TRPS1, TSLIG3C, TSPYL4, TTBK2, TTC7B, TUFM, TUSC3, TXN2, UACA, UBAP1, UBE2E2, UBE2H, UBR1, UHRF2, UQCR11, UQCRC1, UQCRQ, USP32, USP34, USP51, VIM, VWF, WAC, WASF1, WDR18, WDR47, WSB1, WWC3, YAP1, YIPF5, ZBTB4, ZBTB47, ZDHHC15, ZFAND3, ZFP82, ZFPM2, ZMAT2, ZMYM4, ZMYND11, ZNF106, ZNF25, ZNF281, ZNF414, ZNF532, ZNF641, ZNF667, ZNF771, ZNF835, ZYG11B
